Source: Rummagene, which extracts columns of genes from supplementary tables. Genes are given as human symbols even where the study used another organism, and not in the table's order.

Genes (148): HOXC6, DMRT1, DLX3, EBF2, DLX6, FOXA1, FEZF1, HOXA9, HOXD3, ROR2, HOXD13, PAX7, HOXB8, DHH, HOXA11, MEIS1, SIX2, UNC5A, DLX2, DLX1, RAX, SIM1, AMN, EMX1, FOXD3, NKX2-5, NGEF, NOTO, FLT1, PDX1, DLL1, NODAL, VSX1, HOXC9, LRP1, TWIST1, EVX1, ALX1, CDX2, WNT3, HMX2, VENTX, POU3F3, C14orf39, PITX1, TLX2, TBX3, EN1, MECOM, EBF3, PAX5, HOXB9, TAL1, PAX9, OLIG2, SHISA3, WNT9B, HOXA13, TLX3, HOXC12, NKX2-2, DKK2, ALX4, OTP, TLX1, WIF1, IHH, FOXG1, DLX5, FOXC2, NTRK1, SIX6, WNT2B, SFRP1, SATB2, DPYSL2, NR2E1, HOXC10, SFRP2, RELN, LHX6, OTX2, NEUROD1, PAQR5, HES4, ZIC1, SIX3, POU4F1, WNT3A, WNT10B, INA, PAX6, HOXB2, EN2, WNT7B, ISL2, MSX2, PITX2, CHRD, TBX4, NEUROD2, HOXA3, ARX, COL15A1, VAX2, DLL3, WNT16, HOXA5, WNT11, GSX2, ELAVL3, GSC, DMRT3, FIGLA, EBF1, OTX1, HOXC5, HOXC11, TBX2, HOXD1, MSX1, PAX2, VAX1, NDRG4, HOXD11, SIM2, DLL4, HOXB13, SHOX2, SIX1, FEZF2, PAX3, ASCL1, ZIC5, TBXT, ZIC2, WNT10A, HOXC8, HOXD12, NKX6-1, DLX4, NKX2-4, EVX2, HOXB6, HOXB3, SFRP5, ZAR1, WNT6
Column: srep37393-s5.xlsx-developmental_genes-Unnamed_34
Caption: Supplementary Table 6

Genes (147): HOXA9, CDX2, WNT2B, WNT4, HOXD13, INA, TBXT, EBF2, WNT10A, PAX6, IHH, ALX1, ZIC5, MEIS1, SIM1, HOXA5, WNT3A, HOXD10, SIX1, LMX1B, HOXB9, NTNG2, TLX3, NGEF, PDX1, OTX2, RAX, NR2E1, SFRP5, DKK2, NEUROD2, DLX5, EVX1, HOXC9, DMRT3, HOXD12, SOX6, TAL1, PAX2, HOXC10, SHOX2, HOXB2, EN2, HOXB8, ZIC1, RORB, HES5, EBF1, HOXD8, WNT3, DLX4, EMX1, PITX1, GSX2, AMN, HOXC5, HOXB3, TBX3, DLX6, DLX3, HOXD9, VSX1, WNT16, HOXD1, FOXG1, WNT10B, HAND2, HOXA3, HOXC11, FEZF1, NKX2-4, NEUROG3, EVX2, LHX1, DLL1, NKX2-2, DLL3, OTP, POU4F1, HOXC6, HOXD3, GSC, NRARP, HES4, NGFR, DMRT1, DLX2, TBX2, FLT1, SHISA3, NEUROG2, NKX2-5, WIF1, HOXA11, ROR2, TWIST1, ELAVL3, HOXC12, PAX3, FOXD3, SIX2, ZIC2, C14orf39, TBX4, TLX2, POU3F3, HMX2, EMX2, NTRK1, BMP6, TLX1, WNT7B, HOXA13, WNT6, DHH, LHX6, OTX1, VENTX, PAX9, MECOM, PITX2, ALX3, SIX3, ALX4, DLL4, HOXD11, VAX2, LRP1, ASCL1, MSX2, PAX7, ISL2, FGF9, OLIG1, FEZF2, EN1, HOXC8, PAQR5, HOXB13, SATB2, DPYSL2, DLX1, VAX1, NKX6-1, SIM2, SIX6, FOXA1
Column: srep37393-s5.xlsx-developmental_genes-Unnamed_36
Caption: Supplementary Table 6

Genes (146): DLL4, SHISA3, OTX2, HOXD9, HES4, ZIC1, SIX2, SHOX2, RAX, WIF1, NTRK1, PITX2, HOXA3, FEZF1, HOXC5, HOXC11, ZIC5, ELAVL3, HMX2, NR2E1, TBX3, LHX6, TLX1, ASCL1, DLX5, SIM2, TAL1, POU4F1, DLX1, HOXA13, OTP, VAX1, ALX3, SFRP5, NKX2-4, WNT4, HOXC12, MEIS1, HOXB13, ZIC2, HAND2, FLT1, AMN, HOXB9, WNT3A, DLL3, FOXD3, LRP1, PDX1, HOXB3, WNT6, TLX3, POU3F3, HOXD13, PAQR5, DLX3, FGF9, NTNG2, WNT3, NEUROG2, DMRT1, MSX2, HES5, PAX9, VAX2, HOXA11, VENTX, SIX3, DLX6, NKX6-1, DKK2, EN2, HOXB8, BMP6, MECOM, ROR2, ISL2, EBF1, HOXC10, DLX2, NKX2-2, FEZF2, TLX2, PAX3, SIX1, HOXB2, EMX2, EBF2, HOXD8, DLL1, NGFR, HOXD3, LMX1B, HOXC9, SIX6, EMX1, WNT10B, IHH, EVX1, HOXA5, HOXA9, WNT16, TWIST1, RORB, GSC, SATB2, EN1, NKX2-5, HOXC8, C14orf39, PAX6, DMRT3, HOXC6, OLIG1, SOX6, WNT7B, TBX4, HOXD12, FOXG1, DPYSL2, EVX2, PAX2, DLX4, FOXA1, VSX1, ALX1, INA, TBX2, GSX2, HOXD1, WNT2B, TBXT, HOXD10, NRARP, ALX4, NGEF, OTX1, SIM1, WNT10A, PAX7, CDX2, NEUROD2, PITX1, DHH, HOXD11, NEUROG3
Column: srep37393-s5.xlsx-developmental_genes-Unnamed_37
Caption: Supplementary Table 6

Genes (5): TLX1, NKX2-5, EOMES, PAX5, ZIC2
Column: srep37393-s5.xlsx-developmental_genes-Unnamed_39; srep37393-s5.xlsx-developmental_genes-Unnamed_40
Caption: Supplementary Table 6

Genes (135): PITX1, PITX2, ZIC1, EVX2, ARX, HOXA13, RAX, MECOM, WNT2B, DLX5, LHX1, HOXC11, POU3F3, ELAVL3, LMX1B, FEV, PAX6, DLX1, VAX2, WNT4, SIM1, HOXB3, PAX7, SFRP5, DPYSL2, DLX2, BMP1, SHOX2, HOXB6, GSX2, HOXA7, ROR2, SFRP1, HOXC6, MKX, HOXD13, FOXG1, HOXD8, MSX2, NKX6-1, HMX3, EBF4, FEZF2, EVX1, FEZF1, EBF2, SIX2, WNT11, BMP6, WNT10B, HOXA9, TWIST1, EMX2, PROX1, ZIC5, BMP4, TBXT, HOXD11, NGFR, EBF1, SIX3, PAQR5, TLX1, NEUROG2, VSX1, HMX2, OTX1, EN2, HOXD9, HOXB9, FOXA1, HOXB8, HOXA5, NHLH2, DLX3, NKX2-5, OLIG1, HOXC9, WIF1, RELN, WNT3A, TBX4, ZIC2, BMP3, VAX1, ALX3, HOXD12, WNT10A, PDX1, PAX2, NDRG4, EMX1, HOXB2, HAND1, ISL2, HOXB5, NEUROD2, HAND2, HOXD3, WNT7B, HOXD10, NR2E1, NTNG2, SIX1, DLL3, HOXB13, TAL1, HOXB4, FGF9, ZAR1, WNT9B, MSX1, FOXD3, DMRT3, C14orf39, SATB2, NTRK1, MEIS1, OTP, LHX6, UNC5A, WNT6, TBX2, CHRD, SIM2, HES4, POU4F1, WNT16, UNCX, GSC, EOMES, HOXC5, TBX3, HOXC12, SOX6
Column: srep37393-s5.xlsx-developmental_genes-Unnamed_42
Caption: Supplementary Table 6

Genes (134): HOXA13, NR2E1, TBX3, DLX3, BMP3, WNT7B, DLL3, HMX2, FEZF2, HOXD13, EVX2, GSC, LHX6, WNT4, PAX2, NDRG4, WNT6, HOXB9, DPYSL2, HOXB2, RAX, WNT9B, DLX2, UNCX, BMP1, ZIC5, WNT16, PAX7, OTX1, EVX1, DLX1, FEZF1, EBF4, LMX1B, TBX4, CHRD, WNT10A, ZAR1, WNT2B, OTP, TLX1, HOXB6, HMX3, OLIG1, NTRK1, HOXC6, SIM2, HOXC11, SFRP1, PROX1, MEIS1, ALX3, PAX6, EN2, FOXA1, NGFR, HOXD12, HOXC5, TBXT, NTNG2, VAX1, FEV, EMX1, HAND1, BMP6, SOX6, HOXB4, NKX2-5, HOXD3, HAND2, WNT11, VAX2, UNC5A, HOXA9, TAL1, ZIC1, EBF2, WNT3A, HOXC12, TWIST1, EMX2, HOXD9, POU3F3, VSX1, HOXA7, PITX2, EBF1, WNT10B, ELAVL3, WIF1, ROR2, HOXD8, ZIC2, NEUROG2, PITX1, SIX3, BMP4, HOXA5, HOXD10, RELN, FOXG1, SHOX2, ARX, PAQR5, POU4F1, NEUROD2, HOXB5, HOXC9, PDX1, HOXD11, NKX6-1, EOMES, HES4, MECOM, SIM1, TBX2, FOXD3, FGF9, SIX1, HOXB8, DMRT3, SFRP5, SATB2, DLX5, NHLH2, MSX1, GSX2, MKX, HOXB3, C14orf39, SIX2, MSX2, ISL2, HOXB13
Column: srep37393-s5.xlsx-developmental_genes-Unnamed_43
Caption: Supplementary Table 6

Genes (98): POU3F3, PAQR5, WNT2B, FGF9, EVX2, TLX3, NGFR, FOXC2, HOXB3, ELAVL3, WNT3A, FOXD3, MEIS1, PROX1, VENTX, FLT1, GSC, PITX1, DLX3, VSX2, SIX2, HOXC11, RORB, ZIC5, OTX1, HOXB9, PITX2, HOXB8, WIF1, PAX5, HOXD1, NDRG4, WNT3, FEZF1, UNC5A, FOXA1, DLX6, HOXD12, C14orf39, WNT7B, DLL4, SHISA3, WNT16, HOXB13, DLX5, TBX3, NKX2-2, HOXB6, NEUROG3, BMP4, SFRP5, MSX1, MSX2, SIX1, ROBO3, DMRT3, TAL1, SHH, DLX4, SHOX2, WNT11, AMN, HAND1, BMP3, TWIST1, FEV, INA, HOXB2, NEUROG2, PAX2, PDX1, HOXD13, HOXA3, ASCL1, HAND2, EN2, HOXC6, SIM2, EBF1, EBF4, NRARP, TLX1, HOXC8, SHISA2, BMP6, TLX2, POU4F1, EBF3, PAX9, SFRP1, ZIC2, RELN, NODAL, HOXA9, EVX1, DLL3, ROR2, FIGLA
Column: srep37393-s5.xlsx-developmental_genes-Unnamed_45; srep37393-s5.xlsx-developmental_genes-Unnamed_46
Caption: Supplementary Table 6

Genes (126): WNT11, HOXC9, CDX2, HOXD3, LHX6, HOXC11, DLL1, ZIC2, WNT3A, EOMES, UNC5A, TLX1, LMX1B, MKX, WNT4, HAND2, POU4F1, TWIST1, COL15A1, NEUROG2, NGFR, EN1, MSX2, EMX2, HOXD1, C14orf39, INA, WNT16, DMRT1, TAL1, MSX1, ISLR2, BMP6, FOXA1, VENTX, FOXD3, NDRG4, HOXD11, SIX2, DLL4, WNT7B, DLX2, HOXD10, TBX2, HOXA13, RORB, FLT1, HOXB6, PROX1, WNT9B, DHH, HOXA3, RELN, HOXA7, WNT10A, PAX2, NODAL, NTRK1, HES4, NGEF, ASCL1, ELAVL3, NKX2-4, VAX1, WNT10B, AMN, NKX2-8, ARX, HOXC10, SHH, PAX5, NRARP, HOXB5, NTNG2, WNT1, HOXA9, WNT3, ZAR1, VAX2, ZIC1, DKK2, MEIS1, EVX1, PAX7, DLX6, PAX6, HOXC8, OLIG1, HOXA11, EN2, LHX1, HOXA6, OLIG2, WIF1, EBF3, DLX3, BMP1, PITX1, NR2E1, DLX4, PITX2, HOXC6, NKX2-2, ROR2, NHLH2, HOXD13, LBX1, GSC, SATB2, DPYSL2, HES5, PAX9, HOXB2, OTX1, NKX2-5, DLX5, TBXT, HOXD9, HOXA5, MECOM, PDX1, SFRP1, ALX1, NOTO, ROBO3, EBF4
Column: srep37393-s5.xlsx-developmental_genes-Unnamed_51
Caption: Supplementary Table 6

Genes (125): NODAL, ROR2, LMX1B, ZAR1, NKX2-8, GSC, HOXC8, HOXB2, PITX2, NTRK1, DPYSL2, WNT10A, HOXB6, DLX2, WNT3, HOXA9, HAND2, FLT1, HOXD3, MSX1, HOXA5, WNT16, EMX2, WNT11, TLX1, C14orf39, CDX2, NR2E1, HES5, TWIST1, HOXD10, NGFR, MECOM, VENTX, TBXT, DLX5, NKX2-4, ZIC2, AMN, HOXB5, OTX1, EVX1, NHLH2, PAX2, PAX9, WNT1, FOXA1, VAX1, ASCL1, WNT10B, WIF1, HOXC9, EN2, HOXA3, RELN, SHH, DKK2, HOXC6, LHX6, DMRT1, RORB, NGEF, HOXA7, NTNG2, MSX2, ROBO3, EOMES, NRARP, SFRP1, NKX2-5, EBF3, HOXC10, ELAVL3, HOXA13, DLX4, HOXA6, TBX2, ALX1, HOXD9, WNT9B, ZIC1, DLL1, DLL4, DHH, MEIS1, PAX6, MKX, SIX2, WNT3A, UNC5A, VAX2, PAX7, NEUROG2, BMP1, FOXD3, HOXD1, ISLR2, COL15A1, ARX, PDX1, EBF4, NOTO, OLIG2, POU4F1, HOXC11, WNT7B, PITX1, WNT4, OLIG1, DLX3, HES4, LBX1, DLX6, HOXD11, EN1, NKX2-2, BMP6, HOXD13, TAL1, SATB2, PROX1, INA, PAX5, NDRG4, HOXA11
Column: srep37393-s5.xlsx-developmental_genes-Unnamed_52
Caption: Supplementary Table 6

Genes (52): HMX2, DLL3, NKX6-1, EN2, PITX1, HOXB13, MSX1, MSX2, UNC5A, LHX6, POU4F1, SIM2, HOXB8, RELN, INA, FOXG1, DLX5, SHH, TAL1, CDX2, SHISA2, COL15A1, DLX3, HOXD8, DLX4, GSC, EBF1, TBX2, WNT11, ZIC1, ROBO3, DLX6, PITX2, DMRT1, HOXD3, SFRP1, VENTX, HOXA11, SIX2, HOXD10, DPYSL2, MECOM, HES4, OTX1, NDRG4, ZIC2, HAND2, LRP1, EBF2, EBF3, HOXB9, VAX2
Column: srep37393-s5.xlsx-developmental_genes-Unnamed_54; srep37393-s5.xlsx-developmental_genes-Unnamed_55
Caption: Supplementary Table 6

Genes (133): ADRA2A, NPR1, NTF3, GABBR2, INSRR, ATP1B2, OXTR, LINGO1, AVPR1A, CHRND, CACNG4, GFRA2, LTK, NRXN2, KCNK3, GRIN1, KCNK9, ROR2, SPON1, COL2A1, NTN1, GRIN2D, HCN2, WNT6, MMP9, KISS1R, CDCP1, RSPO3, TMEM132B, CBLN1, GDNF, DCHS2, OSTM1, ICAM5, MINAR1, ECE2, TACR1, GRIN3B, INHBB, SCN4B, COL25A1, RGMA, GABRA4, SLC6A20, GALR2, ULBP1, CHRNB1, AMN, WNT2B, LRP1, IDUA, FNDC1, COCH, NXPH4, LRFN2, INA, KCNK13, NPTX1, KIT, LRP2, ADCY5, LRFN5, PTGER3, LGR5, KIRREL2, ADRA1D, FGF5, HS3ST1, GALR1, GRM4, B3GAT2, DKK2, MAPT, EFNA2, NEFL, GPR158, SLC8A2, F12, ADCY4, GRIN2A, IGSF9B, SFRP1, KCNH2, GNAS, EPHA6, CCKBR, PLPP2, ZACN, PTH1R, WNT3, FGF8, RTBDN, RPRM, KCNK12, RGS20, S1PR5, LTBP4, HTR1B, SCNN1G, PDGFRA, KCNC3, ESR1, CACNA1E, COMP, GRIK5, CHRD, SYPL2, NRN1, RAMP2, SLITRK3, BDNF, CRTAC1, SLC26A5, DRD4, PRSS16, SHH, ULBP2, LGI3, RTN4RL2, SLC10A4, KCNA2, CPXM1, SLC4A11, NOTUM, FLT3, KREMEN2, B3GNT4, RCN1, NPBWR1, COL27A1, FGF9, PLXNA4, WNT16
Column: srep37393-s5.xlsx-Glycoprotein-UP
Caption: Supplementary Table 6

Genes (130): LGI3, COL27A1, WNT2B, TMEM132B, AMN, KIRREL2, RCN1, FGF9, SYPL2, ECE2, FGF5, DCHS2, MAPT, CDCP1, IGSF9B, BDNF, PTGER3, ADRA1D, GPR158, KCNH2, ULBP2, NOTUM, KCNA2, KCNK12, COL2A1, NTN1, GRIN1, SLC10A4, LRP1, COL25A1, OSTM1, MMP9, PLPP2, PLXNA4, LINGO1, KISS1R, S1PR5, CHRD, RGS20, GABBR2, NPR1, FLT3, LTK, INHBB, RTN4RL2, B3GNT4, MINAR1, HCN2, F12, SCNN1G, GABRA4, KCNK9, DKK2, OXTR, WNT16, EPHA6, COCH, SLC6A20, CPXM1, AVPR1A, ADCY4, ULBP1, LRP2, GRIN3B, GFRA2, LRFN2, CHRNB1, ADCY5, SLC8A2, SLC4A11, DRD4, CACNA1E, RPRM, SLITRK3, KCNK13, PTH1R, ADRA2A, LRFN5, KREMEN2, ROR2, CHRND, EFNA2, TACR1, CRTAC1, KIT, NPTX1, GRIN2D, NRN1, LTBP4, CBLN1, B3GAT2, GRM4, HS3ST1, NXPH4, INSRR, IDUA, FGF8, NTF3, SCN4B, FNDC1, SLC26A5, GRIN2A, ATP1B2, ICAM5, LGR5, CCKBR, WNT3, PRSS16, RSPO3, COMP, RGMA, GRIK5, GDNF, CACNG4, INA, NRXN2, ZACN, HTR1B, GNAS, GALR2, RAMP2, KCNC3, ESR1, GALR1, KCNK3, PDGFRA, SHH, RTBDN, WNT6, SFRP1
Column: srep37393-s5.xlsx-Glycoprotein-Unnamed_1
Caption: Supplementary Table 6

Genes (129): RTN4RL2, ADCY5, LRFN5, TMEM63C, B4GALNT1, SLC1A2, WNT9B, SLITRK5, TMEM59L, PTGER3, PCDH17, ULBP2, CDH23, OXTR, ACHE, ROBO3, GRIN3B, NRXN2, GPR4, FLT4, GABRA6, RAMP2, DRD4, SLC4A11, NTNG2, RGS20, BDNF, DRD1, PTH1R, KCNH2, RCN1, NXPH4, AMN, KCNK12, LRP1, MAPT, ABCG4, WNT16, KCNC3, PRSS16, EMILIN2, ESAM, GPR88, SV2B, KISS1R, CRLF1, NTRK1, PDGFA, KL, LINGO1, KIT, SLC6A4, PTGDR, INA, BMP4, SLC6A20, LINGO3, NRN1, FGF9, TSPAN8, SCN4B, GREM1, CD70, NPR1, BMP1, SFRP1, GALR2, WNT10A, SLC9A3, ISLR2, DNER, FLT1, CHRD, COMP, SV2C, PLPP2, INHBB, RSPO3, RET, SSTR2, SYPL2, BMP3, NEFL, PDGFRA, LTBP4, ROR2, PLXNA4, GDPD5, INSRR, CDCP1, UNC5A, WNT4, RGMA, AVPR1A, GRM4, KCNK3, RELN, HTR1B, TACSTD2, GFRA2, PCDH1, NOTUM, F12, WNT3, UTS2R, GABRB2, ADRA2A, KCNA2, ATP1B2, S1PR5, BMP6, THPO, PAX5, COL15A1, MUC12, CACNA1E, EGFLAM, MMP9, MMP25, HS3ST1, COL27A1, NGFR, ADCY4, IGSF9B, ECE2, WNT10B, WNT1, DLL4, CD8A
Column: srep37393-s5.xlsx-Glycoprotein-Unnamed_3
Caption: Supplementary Table 6

Genes (128): KIT, GDPD5, RELN, INHBB, NTRK1, DRD4, NGFR, SSTR2, BMP1, RAMP2, NRN1, OXTR, FLT4, GABRA6, FGF9, PDGFA, GPR4, ADCY5, MUC12, RSPO3, DRD1, SV2C, WNT16, GRIN3B, GPR88, SYPL2, SLITRK5, GREM1, WNT4, RCN1, LINGO3, EMILIN2, CDCP1, RGMA, IGSF9B, PTH1R, BDNF, TMEM59L, MMP25, ULBP2, GRM4, KCNC3, SLC9A3, PDGFRA, NOTUM, HS3ST1, PLPP2, WNT10B, ISLR2, GABRB2, LRP1, BMP4, MAPT, ROR2, SLC6A20, RTN4RL2, NXPH4, COL27A1, SLC4A11, INSRR, ROBO3, UNC5A, PTGER3, PTGDR, PRSS16, WNT10A, AVPR1A, TSPAN8, SCN4B, PCDH17, CD70, COMP, F12, RET, INA, CDH23, KL, TMEM63C, S1PR5, NRXN2, LINGO1, CACNA1E, UTS2R, CD8A, ESAM, PLXNA4, HTR1B, ADRA2A, KCNH2, TACSTD2, SLC1A2, GFRA2, PCDH1, CHRD, RGS20, KISS1R, KCNA2, ACHE, SLC6A4, COL15A1, BMP3, CRLF1, EGFLAM, SV2B, WNT3, ECE2, THPO, AMN, KCNK12, SFRP1, PAX5, LRFN5, KCNK3, NPR1, ADCY4, DLL4, LTBP4, WNT1, MMP9, DNER, ABCG4, B4GALNT1, BMP6, FLT1, ATP1B2, WNT9B, NTNG2, GALR2
Column: srep37393-s5.xlsx-Glycoprotein-Unnamed_4
Caption: Supplementary Table 6

Genes (217): WNT10A, GPR4, INSRR, COL25A1, CBLN1, IDUA, BTNL9, LGR5, DLL1, OSTM1, LINGO3, ELFN2, NOTUM, CNTFR, PDGFRA, TSPAN8, ISM2, NODAL, IHH, SPON1, TNFRSF11A, GDF7, LVRN, GDPD5, B4GALNT1, RAMP2, KCNA1, GPR88, FGF17, LINGO1, PCDH8, GALR1, TRHDE, CHRM1, CHRD, MMP9, COL2A1, ADRB1, RTN4RL2, ALK, PCDH17, SLC32A1, SFRP1, CACNA1E, SSTR2, TMEM132B, AVPR1A, KCNH2, MAPT, PTGER3, BTN1A1, DUOX2, LTBP4, LRFN5, ICAM1, CRLF1, DCHS2, GRIN3B, KCNH3, NPR1, PTGDR, PAX5, CDH22, ISM1, HCN2, HS6ST3, UTS2R, SCN4B, KL, SYPL2, NTF3, CA4, TMEFF2, COL15A1, TMEM63C, OXTR, NXPH4, F12, CDH23, ICAM4, NPBWR1, BMP6, HS3ST3B1, SCN5A, COCH, GABRA4, ERBB4, PLPP2, EGFLAM, GREM1, ADRA2A, HS3ST1, MMP25, WNT9B, GRID1, SCNN1G, FNDC1, FGF5, HRH3, WNT1, INHBB, GABBR2, SLC1A2, WNT11, FGF8, EFNA2, NGFR, CRTAC1, RET, SLC9A2, GHSR, PROKR1, LRFN2, ADCY4, GRIN2A, GALR2, FLT1, CHRNB1, KCNA2, SLC6A4, WNT10B, SV2C, ADGRD2, EMILIN2, BMP3, RTN4RL1, ISLR2, CCKBR, GRM4, ESR1, WNT3, RELN, SP9, KISS1R, RSPO3, PLXNA4, KCNK10, PTH1R, LRP1, GPR158, INA, WNT7B, FSTL4, DKK2, CACNG4, CHRNA3, ICAM5, CALY, BMP1, GRIN1, ROBO3, GRM8, SLC8A2, GNAS, GRIN2C, GFRA2, ATP1B2, WIF1, KCNK9, ULBP1, KREMEN2, CDCP1, KIT, CPXM1, TACR1, SV2B, GRIN2D, NRN1, TMEM132E, CNR1, SLC26A5, DRD4, SLITRK3, S1PR5, FLT3, ULBP2, KCNC3, COL27A1, GRIK5, KCNK12, MINAR1, CHRND, RPRM, ROR2, ZACN, RTBDN, NEFL, SYT2, CRHR1, WNT2B, CRHR2, THPO, PCDH1, KIRREL2, KCNK13, SHH, NTNG2, DLL4, NPHS1, FGFR3, SHISA7, RGMA, ACHE, ADCY5, ECE2, CACNA1G, UNC5A, PDGFA, ESAM, SLC10A4, FGF9, COMP, NPTX1, B3GNT4, FLT4, CD8A, SLC6A20
Column: srep37393-s5.xlsx-Glycoprotein-Unnamed_6
Caption: Supplementary Table 6

Genes (214): ECE2, LRFN2, MMP9, LINGO3, PCDH17, IDUA, BMP1, EGFLAM, BTNL9, CRLF1, CNR1, ULBP2, HS3ST1, SLC1A2, ESAM, DUOX2, AVPR1A, CDH23, RAMP2, GDPD5, FLT3, FGF8, ULBP1, PDGFRA, NODAL, SSTR2, GRIN2D, CACNG4, DKK2, OSTM1, CHRD, MAPT, ATP1B2, FGF9, TNFRSF11A, GRID1, WNT9B, HCN2, CBLN1, MMP25, KCNA2, ELFN2, NPR1, FLT1, THPO, KIT, HS6ST3, INHBB, BMP3, ISM2, FSTL4, PROKR1, F12, ISLR2, KIRREL2, GABBR2, PAX5, PTGDR, WNT7B, WNT3, FGF17, ROR2, KL, INA, TMEM63C, HS3ST3B1, CCKBR, RSPO3, LVRN, SLC6A4, CHRNB1, WIF1, SFRP1, ERBB4, GRIN1, LRFN5, CDCP1, SLC6A20, KCNH2, CDH22, TACR1, DRD4, PTH1R, PLXNA4, INSRR, BMP6, GABRA4, GRIN2C, WNT1, FLT4, ICAM5, TRHDE, CHRNA3, SCNN1G, GREM1, DLL4, KCNC3, B3GNT4, RTN4RL1, KCNK12, RELN, WNT10B, DCHS2, COL2A1, ALK, GRM8, SLC26A5, PTGER3, GPR4, NRN1, EMILIN2, COL27A1, KCNA1, FGF5, HRH3, CA4, B4GALNT1, COL25A1, ZACN, LTBP4, MINAR1, NPHS1, KISS1R, LINGO1, SHH, SLC8A2, KCNK13, ISM1, TMEM132E, GFRA2, SLC10A4, DLL1, NGFR, GNAS, OXTR, RTN4RL2, GRIN2A, IHH, SCN5A, UNC5A, KCNK9, BTN1A1, GRM4, NTF3, FNDC1, ACHE, CHRM1, SV2B, S1PR5, NXPH4, ADRB1, GPR88, GHSR, WNT10A, RGMA, GALR1, KCNH3, KCNK10, GALR2, CRHR1, NPTX1, CHRND, GRIK5, COCH, ROBO3, SV2C, ADGRD2, SLC9A2, RET, RPRM, TMEM132B, KREMEN2, PCDH1, GPR158, WNT11, ADRA2A, ADCY4, SYT2, NTNG2, SCN4B, PDGFA, ADCY5, CACNA1G, FGFR3, TSPAN8, SLC32A1, SHISA7, CD8A, LRP1, PCDH8, CALY, ICAM1, ESR1, LGR5, RTBDN, NOTUM, ICAM4, SLITRK3, CACNA1E, CRTAC1, CNTFR, PLPP2, CRHR2, UTS2R, COMP, SYPL2, WNT2B, GRIN3B, CPXM1, GDF7, EFNA2, TMEFF2, COL15A1, SP9
Column: srep37393-s5.xlsx-Glycoprotein-Unnamed_7
Caption: Supplementary Table 6

Genes (72): PTGER3, GRID1, NPR1, DUOXA1, KCNC3, GALR2, SP9, SCN4B, KCNH2, TACR1, NXPH4, GRIN1, COL15A1, S1PR5, GREM1, GRIK5, LTBP4, AVPR1A, ROR2, EGFLAM, RAMP2, CHRD, ADRA1D, RELN, TACSTD2, PDGFRA, PRSS16, SFRP1, ESR1, FGFR3, THPO, FLT1, ULBP1, SPON1, B3GNT4, GPR88, ISLR2, ADCY5, ULBP2, DLL4, RGS20, NRXN2, EMILIN2, WNT7B, LRFN5, MMP9, RPRM, KCNK13, BMP6, CACNA1G, TRHDE, F12, CPXM1, SYPL2, CDCP1, DCHS2, ATP1B2, OSTM1, PTH1R, ADCY4, ECE2, HAPLN2, ESAM, KREMEN2, WNT9B, SLITRK3, GPR4, FLT4, RSPO3, CA4, ADRA2A, GRIN2D
Column: srep37393-s5.xlsx-Glycoprotein-Unnamed_9
Caption: Supplementary Table 6

Genes (71): RELN, B3GNT4, PTH1R, ISLR2, SLITRK3, MMP9, F12, ECE2, ESAM, KCNH2, GALR2, TACSTD2, ESR1, ROR2, EGFLAM, CA4, ADRA1D, SYPL2, KCNC3, HAPLN2, NXPH4, S1PR5, RSPO3, THPO, CACNA1G, GRIK5, ATP1B2, WNT7B, NRXN2, ULBP2, FLT1, COL15A1, RGS20, GRIN2D, GPR4, CHRD, FGFR3, GRIN1, TACR1, FLT4, WNT9B, CDCP1, ADCY5, PRSS16, GREM1, ADRA2A, RAMP2, PTGER3, DCHS2, CPXM1, KREMEN2, NPR1, SFRP1, KCNK13, LRFN5, LTBP4, DLL4, DUOXA1, ADCY4, OSTM1, SP9, PDGFRA, GPR88, TRHDE, GRID1, ULBP1, BMP6, EMILIN2, AVPR1A, RPRM, SCN4B
Column: srep37393-s5.xlsx-Glycoprotein-Unnamed_10
Caption: Supplementary Table 6

Genes (212): GRIN2A, PDGFRA, RGMA, NTN1, GABBR2, SP9, ATP1B2, NODAL, HRH3, HS3ST3B1, SLC32A1, F12, ICAM4, OXTR, GFRA2, RCN1, CD70, TMEM132B, ADCY5, SHH, ICAM1, NEFM, DLL4, SPON1, GABRA4, B3GNT4, KISS1R, DKK2, FNDC1, SLC9A3, ADRA2A, ROBO3, CDH23, RGS20, ACHE, TSPAN8, DNER, SYT2, KCNC3, RET, CDCP1, COL2A1, GREM1, ERBB4, LINGO1, NRXN2, LTBP4, NTF3, FGF9, GDF7, GDPD5, CRTAC1, WIF1, COCH, DUOXA2, WNT16, BDNF, NGFR, ABCG4, ELFN2, PROKR1, GPR88, BMP6, UNC5A, IDUA, WNT3, INSRR, TNFRSF11A, KIT, CNR1, KCNH2, GRM8, ESR1, PAX5, COL25A1, HS3ST1, INHBB, KREMEN2, SCN4B, B3GAT2, OSTM1, NPR1, NXPH4, TACR1, ALK, GHSR, KCNK9, CACNG4, CALY, SLITRK5, PTGDR, SLC10A4, MEGF11, S1PR5, GALR1, TMEM59L, WNT1, INA, BMP4, CA4, LRFN5, GALR2, FGF17, COL15A1, B4GALNT1, DCHS2, MAPT, GRIN3B, COMP, FLT3, IGSF9B, LRP2, GPR12, LRP1, SLC4A11, SSTR2, CPXM1, HTR1B, MMP25, NTNG2, SLC6A4, NEFL, KCNA1, PLPP2, GRIK5, EGFLAM, PTGER3, CNTFR, CHRNA3, ULBP2, TACSTD2, GRM4, MINAR1, CRLF1, RELN, WNT7B, DLL1, BTN1A1, PCDH17, EFNA2, WNT2B, POMC, RTN4RL2, KCNK13, KL, KCNK3, FSTL4, EPHA6, SLC6A20, SYPL2, SCNN1G, HS6ST3, LVRN, TMEFF2, GPR4, GDF6, RPRM, CHRND, NOTUM, PCDH1, SLC8A2, KCNK12, GNAS, OCA2, CD8A, GDNF, ADRA1D, MUC12, GABRB1, ISM2, BTNL9, KCNA2, FGFR3, KIRREL2, LGI3, KCNK10, COL27A1, GRID1, ICAM5, CACNA1E, LGR5, BMP3, ADGRB1, SLC1A2, PCDH8, WNT3A, WNT11, FGF8, ISM1, GRIN2D, CBLN1, SV2B, SLC9A2, RSPO3, PTH1R, LTK, SLITRK3, FLT1, MMP9, ULBP1, RAMP2, TMEM63C, NRN1, AMN, NPTX1, MLNR, SFRP1, ADRB1, ROR2, ECE2, KCNH3, TRHDE
Column: srep37393-s5.xlsx-Glycoprotein-Unnamed_12
Caption: Supplementary Table 6

Genes (210): NTF3, DNER, COL25A1, MLNR, PTH1R, CRLF1, GRIN2D, FGF8, GDNF, FSTL4, B3GAT2, COL2A1, LRP1, GALR1, KCNA1, GFRA2, DLL1, WIF1, KL, GPR12, MMP9, GRM4, ADRB1, EPHA6, GABBR2, B4GALNT1, GABRB1, WNT2B, SLC10A4, PLPP2, MAPT, NPTX1, FGF9, LINGO1, SLC9A2, CHRNA3, BTNL9, BMP6, ESR1, CDCP1, FGFR3, NODAL, SYPL2, AMN, FNDC1, LTK, CBLN1, FLT3, GRID1, DUOXA2, KISS1R, LTBP4, GRIN2A, DKK2, NOTUM, SLITRK5, NRXN2, KCNK12, LVRN, PAX5, GDPD5, HTR1B, RCN1, ISM1, MMP25, LRFN5, CACNG4, SP9, GABRA4, IDUA, ELFN2, GNAS, KCNC3, KCNH2, ADRA2A, ADRA1D, EFNA2, MEGF11, ALK, B3GNT4, CA4, COL27A1, HS3ST3B1, NGFR, COMP, LGR5, ICAM5, ROR2, PTGER3, SFRP1, KCNK13, MUC12, KCNH3, RPRM, ADGRB1, ULBP1, ADCY5, ACHE, POMC, GALR2, OCA2, HS6ST3, ROBO3, RAMP2, KIT, RSPO3, HRH3, KCNK10, PCDH1, DCHS2, INHBB, LRP2, SLC32A1, SLC1A2, UNC5A, CHRND, KIRREL2, SLC6A20, TMEFF2, ABCG4, TMEM63C, SHH, TRHDE, TNFRSF11A, SLITRK3, GHSR, S1PR5, TACSTD2, BMP3, TSPAN8, KCNK3, RTN4RL2, KCNK9, LGI3, ICAM4, NEFM, CD70, ICAM1, MINAR1, WNT11, BDNF, NTN1, HS3ST1, GPR88, GREM1, PCDH8, SLC8A2, F12, INA, CPXM1, RGS20, DLL4, GRM8, ERBB4, CD8A, GDF6, NTNG2, OXTR, ATP1B2, OSTM1, SLC9A3, SLC6A4, IGSF9B, COCH, ULBP2, GRIK5, CACNA1E, ISM2, RET, TMEM132B, WNT3, FGF17, COL15A1, PTGDR, SCN4B, TMEM59L, GRIN3B, EGFLAM, SV2B, WNT16, GDF7, INSRR, RGMA, RELN, PCDH17, WNT3A, KCNA2, WNT1, ECE2, SSTR2, NXPH4, CRTAC1, BMP4, CNR1, PROKR1, CALY, NRN1, CDH23, FLT1, NPR1, KREMEN2, BTN1A1, CNTFR, SLC4A11, WNT7B, GPR4, SCNN1G, PDGFRA, TACR1, SYT2
Column: srep37393-s5.xlsx-Glycoprotein-Unnamed_13
Caption: Supplementary Table 6

Genes (131): BDNF, CCKBR, GREM1, NPTX1, CDCP1, F12, SYPL2, KCNA2, ADRB1, SLC9A3, PLPP2, RPRM, WNT7B, GRIN3B, TACR1, DNER, GRM4, COL25A1, BTN1A1, SSTR2, ISM2, PTGER3, HCN2, POMC, UNC5A, ULBP1, ROR2, OXTR, NPBWR1, WNT11, KREMEN2, S1PR5, IGSF9B, FGF8, GPR88, KCNK9, RELN, WNT3, RET, GALR1, MMP25, KIT, SV2C, B4GALNT1, ADCY4, GPR158, RCN1, GDPD5, COL27A1, GABRB2, KISS1R, GRIN2D, LGR5, MUC12, NXPH4, SLITRK3, ERBB4, ADRA2A, LRP1, RGS20, SPON1, CRTAC1, ICAM5, KCNK13, SLC9A2, SCNN1G, ECE2, WNT10A, GRIK5, CALY, IDUA, PDGFRA, LRP2, SLC8A2, NOTUM, B3GNT4, ELFN2, LVRN, RTN4RL2, SCN4B, CHRNA3, ULBP2, PLXNA4, HTR1B, GDF7, COL15A1, GFRA2, TMEM59L, ICAM1, COCH, MAPT, ESAM, BMP1, SLC4A11, KCNH2, CD70, CHRNB1, CNR1, FSTL4, ADGRD2, MMP9, PTH1R, GPR12, ATP1B2, COL2A1, BMP3, LTBP4, ACHE, FGFR3, KL, ADCY5, SLITRK5, HS6ST3, B3GAT2, AVPR1A, CNTFR, INSRR, NTN1, EFNA2, SLC1A2, GRIN2A, KCNK3, NPR1, LRFN5, FGF5, ALK, SLC26A5, KCNC3, CDH23, CHRD, RSPO3
Column: srep37393-s5.xlsx-Glycoprotein-Unnamed_15
Caption: Supplementary Table 6

Genes (129): FGF5, CHRD, ADGRD2, TMEM59L, SLC4A11, ULBP2, GRIN3B, ADCY4, LRP1, B3GAT2, KCNK9, RSPO3, CNR1, BMP1, SLC9A2, KISS1R, TACR1, GFRA2, COL2A1, BMP3, FGFR3, F12, WNT3, GRIK5, BDNF, NPTX1, SCNN1G, SLITRK5, HCN2, UNC5A, IGSF9B, LTBP4, HTR1B, KCNK13, CHRNB1, MMP25, GPR158, ULBP1, LGR5, NOTUM, LRFN5, COL27A1, MAPT, ALK, CRTAC1, RTN4RL2, GDF7, NPR1, ICAM5, KCNA2, ECE2, OXTR, KIT, GPR88, RPRM, GRIN2A, RELN, EFNA2, HS6ST3, S1PR5, GRM4, KCNH2, SLC9A3, SLC8A2, CDH23, KREMEN2, CALY, INSRR, B4GALNT1, NXPH4, ISM2, PTGER3, ADRB1, LRP2, PTH1R, GDPD5, NTN1, AVPR1A, ERBB4, SV2C, KCNC3, GALR1, FGF8, COL25A1, PLXNA4, SCN4B, CD70, SLC1A2, SLC26A5, ROR2, GABRB2, FSTL4, CDCP1, COCH, ESAM, RGS20, CCKBR, MUC12, SYPL2, PDGFRA, CHRNA3, KL, WNT7B, GPR12, ATP1B2, SLITRK3, BTN1A1, WNT10A, ACHE, RET, ADRA2A, GRIN2D, RCN1, ELFN2, B3GNT4, LVRN, WNT11, COL15A1, DNER, KCNK3, ADCY5, CNTFR, GREM1, ICAM1, POMC, SSTR2, PLPP2, IDUA, MMP9
Column: srep37393-s5.xlsx-Glycoprotein-Unnamed_16
Caption: Supplementary Table 6

Genes (159): CDH23, GREM1, LINGO3, PTH1R, INA, ABCG4, IGSF9B, NPR1, KCNA1, PCDH1, RTN4RL2, INHBB, SLC6A4, GRIN1, LRFN5, SLITRK3, NEFL, NGFR, FLT3, BMP1, FLT3LG, ADRB1, RPRM, DLL4, ADCY5, LTBP4, KCNA2, BMP6, CRTAC1, SYT2, AVPR1A, CDCP1, NPHS1, FLT1, PDGFA, OSTM1, COMP, RGMA, CHRD, DRD1, GPR88, PAX5, DCHS2, DKK2, ICAM4, SHISA7, TMEM132E, CACNA1G, CALY, GPR4, B4GALNT1, CRLF1, ESAM, FGF8, SV2B, RELN, AMN, PLPP2, PDGFRA, GABRA4, S1PR5, GFRA2, SPON1, ISM1, FGF17, SYPL2, LTK, CHRNB1, HS3ST3B1, GDNF, RGS20, NEFM, HS3ST1, CNR1, SV2C, CD8A, BTN1A1, KL, MMP25, PCDH17, WNT11, GDPD5, PTGDR, PTGER3, GNAS, MMP9, ACHE, GALR2, WNT9B, LINGO1, HTR1B, F12, ADRA2A, NRN1, SCN5A, CNTFR, FGF9, LRP1, UNC5A, FGFR3, UTS2R, SLC4A11, SLC1A2, NODAL, RSPO3, FLT4, B3GAT2, DUOXA1, TMEM59L, SLC6A20, TACR1, RCN1, MUC12, DLL1, EMILIN2, ULBP1, MEGF11, KCNK13, GDF7, RET, INSRR, ROR2, PLXNA4, ATP1B2, BMP4, KIRREL2, NTRK1, ICAM1, NTNG2, ISLR2, ULBP2, KIT, MAPT, TACSTD2, NPBWR1, CA4, CBLN1, SLITRK5, NRXN2, DRD4, ADGRB1, ROBO3, THPO, KCNK3, TSPAN8, EGFLAM, SCN4B, OCA2, COL27A1, GABRB2, TNFRSF11A, GRM4, RAMP2, WNT10A, ADCY4, SFRP1, PRSS16, COL15A1, IDUA
Column: srep37393-s5.xlsx-Glycoprotein-Unnamed_18
Caption: Supplementary Table 6

Genes (155): RPRM, GABRA4, RGS20, SLC4A11, NEFM, AMN, LRP1, GPR4, BMP4, ADCY5, WNT11, DKK2, LTK, CDH23, TSPAN8, ESAM, ULBP2, CHRNB1, KCNK3, CALY, LTBP4, RET, PAX5, RGMA, UTS2R, S1PR5, TACR1, NGFR, MUC12, INA, NODAL, BMP1, OSTM1, WNT9B, UNC5A, GDNF, B3GAT2, KCNA2, SCN4B, DCHS2, BMP6, PTGDR, DLL4, MMP9, SYT2, TNFRSF11A, SHISA7, TACSTD2, GALR2, OCA2, GABRB2, CDCP1, SYPL2, INHBB, PRSS16, SLITRK3, COMP, PLXNA4, CNTFR, KIT, HS3ST1, BTN1A1, CRLF1, DUOXA1, SV2C, SV2B, NRN1, KCNA1, ISM1, IGSF9B, NPHS1, GPR88, LRFN5, RCN1, ISLR2, ADRA2A, COL15A1, GRM4, CRTAC1, LINGO3, AVPR1A, SFRP1, GDPD5, ROBO3, FLT4, GREM1, ATP1B2, IDUA, NPR1, ROR2, RSPO3, ADCY4, F12, PTGER3, ICAM4, ADRB1, TMEM132E, CNR1, KIRREL2, CACNA1G, ICAM1, DRD1, GFRA2, NTRK1, FLT3, GRIN1, INSRR, ADGRB1, HTR1B, SLITRK5, RTN4RL2, CD8A, PDGFA, LINGO1, MAPT, RAMP2, DRD4, FGFR3, KL, MEGF11, FGF9, PTH1R, EGFLAM, PCDH17, HS3ST3B1, ABCG4, FLT1, DLL1, ACHE, PCDH1, RELN, CA4, SCN5A, COL27A1, NRXN2, SLC6A4, SLC1A2, FGF17, B4GALNT1, GNAS, PLPP2, NTNG2, EMILIN2, KCNK13, GDF7, ULBP1, TMEM59L, PDGFRA, WNT10A, THPO, FGF8, CBLN1, SLC6A20, MMP25, CHRD
Column: srep37393-s5.xlsx-Glycoprotein-Unnamed_19
Caption: Supplementary Table 6

Genes (266): ICAM1, KREMEN2, CBLN1, THPO, UTS2R, GABRA4, KCNH2, SLC10A4, GFRA2, ADGRB1, SLC6A4, WNT6, SFRP1, ELFN2, GNAS, COL27A1, GRIK5, MEGF11, POMC, CD70, CCKBR, SCNN1G, ACHE, WNT10B, NPBWR1, FLT1, NOTUM, TMEFF2, RAMP2, NODAL, RGMA, GRIN1, GRIN2C, HRH3, NEFM, SLC6A20, F12, WNT16, CD8A, KL, RET, CDH23, EMILIN2, SCN5A, CNR1, ADRA1D, FLT4, SSTR2, NTN1, GABRA6, CRHR1, TRHDE, PTH1R, IGSF9B, BMP4, ISM1, KCNC3, PTGDR, SLC4A11, MAPT, WIF1, PRSS16, FGF8, HS6ST3, MMP25, ALK, LINGO1, SLC9A2, TMEM132B, PDGFA, DUOX2, COMP, KCNK3, CDH22, FLT3, CA4, KCNK13, GRIN3B, GABBR2, PAX5, ABCG4, RPRM, ATP1B2, DKK2, AMN, FGFR3, NPHS1, CPXM1, ADRB1, NTF3, CALY, GRM4, CRLF1, FGF9, LTBP4, CHRNA3, CHRD, GRM8, RTN4RL2, BMP1, MLNR, TACR1, WNT10A, SLC8A2, ICAM4, WNT3A, KCNK12, DUOXA2, RTBDN, NTNG2, CACNG4, CACNA1G, ESR1, PCDH17, LGI3, EFNA2, INSRR, GPR12, ESAM, DLL4, LTK, CNTFR, CHRNB1, LRFN5, DLL1, NGFR, NRN1, ISM2, SHH, EGFLAM, GDF7, COL25A1, FGF17, HTR1B, ROR2, SLC9A3, WNT1, COL15A1, DUOXA1, FGF5, GABRB2, KCNK10, CRTAC1, FNDC1, WNT3, KCNA2, GALR2, UNC5A, RGS20, WNT9B, FSTL4, WNT7B, RTN4RL1, CHRM1, TMEM59L, KIT, NRXN2, BTN1A1, LRP1, SCN4B, CRHR2, TSPAN8, CHRND, ISLR2, SYT2, GDNF, EPHA6, ECE2, COL2A1, SP9, GPR4, HAPLN2, ULBP2, PLXNA4, COCH, BTNL9, ZACN, PCDH8, KCNA1, BDNF, DRD1, IHH, B3GAT2, MMP9, WNT11, B3GNT4, ICAM5, DCHS2, HS3ST1, GABRB1, KCNH3, LVRN, MUC12, ERBB4, GHSR, INHBB, AVPR1A, RELN, HCN2, HS3ST3B1, SLITRK5, CACNA1E, OXTR, B4GALNT1, GRID1, GREM1, ADGRD2, GDPD5, GPR101, OSTM1, DNER, GRIN2D, ADCY4, PTGER3, SLC26A5, CDCP1, OCA2, LGR5, S1PR5, KIRREL2, TMEM132E, GPR158, LRFN2, WNT2B, BMP3, RCN1, TMEM63C, GRIN2A, ADCY5, MINAR1, GPR88, DRD4, PLPP2, GALR1, NPR1, SHISA7, ADRA2A, KISS1R, RSPO3, NEFL, NPTX1, BMP6, ULBP1, ROBO3, LINGO3, SV2B, IDUA, SPON1, INA, PROKR1, SV2C, PCDH1, PDGFRA, LRP2, GDF6, NXPH4, TACSTD2, SLC1A2, NTRK1, KCNK4, SYPL2, SLITRK3, SLC32A1, KCNK9, TNFRSF11A, WNT4
Column: srep37393-s5.xlsx-Glycoprotein-Unnamed_21
Caption: Supplementary Table 6

Genes (263): KCNA1, PCDH17, COCH, THPO, ICAM4, KCNK3, GDF6, CNR1, PLXNA4, SLITRK3, SLC32A1, SLC4A11, PROKR1, GDNF, RGMA, TRHDE, NEFM, KCNK10, PTGER3, OXTR, OSTM1, CDCP1, KCNA2, CHRM1, LRP2, KIRREL2, GDPD5, NTRK1, NODAL, LRFN5, KCNH2, HRH3, GPR158, MMP9, LINGO1, HS6ST3, GRIN2A, PCDH1, AMN, GALR1, ULBP2, EGFLAM, WNT3A, FGF9, CBLN1, GHSR, GABBR2, BDNF, KISS1R, TSPAN8, BMP3, SLC10A4, ISM2, LTBP4, DRD4, GPR4, SLC6A4, GRM8, SLC8A2, KCNC3, GALR2, CALY, TMEM132E, LRP1, EMILIN2, ELFN2, ALK, ERBB4, SLITRK5, CD70, CDH23, ADGRB1, GNAS, ESAM, CACNG4, FLT1, IGSF9B, CHRND, COL25A1, RTN4RL2, CDH22, CACNA1G, TACSTD2, F12, NTNG2, LINGO3, ADCY4, CRHR1, NPR1, WNT7B, SFRP1, ROR2, WNT10A, MUC12, DUOX2, DKK2, RSPO3, GRIN2C, HTR1B, CACNA1E, KL, BTNL9, WNT2B, GREM1, BMP1, RET, CCKBR, ICAM1, FLT3, CRTAC1, ADRA2A, CHRNB1, FGFR3, LRFN2, ROBO3, KCNK12, ULBP1, PTH1R, TMEFF2, ISLR2, SLC26A5, ESR1, B3GAT2, TACR1, WNT1, FLT4, PDGFA, SHH, DUOXA2, GRID1, LGR5, SLC9A2, TMEM59L, CRHR2, COL15A1, ADRB1, NTF3, WNT4, PTGDR, COL2A1, FSTL4, NGFR, MEGF11, MINAR1, EFNA2, NPTX1, NTN1, GABRB2, HAPLN2, ADGRD2, OCA2, WNT3, DCHS2, POMC, ABCG4, GRIN2D, NXPH4, WNT11, MMP25, RTBDN, CD8A, CRLF1, TMEM132B, SV2B, LTK, FGF8, SLC1A2, TMEM63C, KCNK4, SYT2, GPR88, NRN1, PLPP2, COMP, SLC6A20, GRIK5, WNT16, WNT9B, SSTR2, PRSS16, BMP6, GFRA2, MLNR, ATP1B2, LVRN, B4GALNT1, INSRR, UNC5A, DUOXA1, KCNH3, S1PR5, RELN, INA, EPHA6, ACHE, IHH, KREMEN2, PCDH8, BTN1A1, ADRA1D, KCNK13, TNFRSF11A, DLL4, NRXN2, CNTFR, GABRA6, WNT10B, GABRB1, MAPT, KCNK9, PAX5, FNDC1, GRIN1, HS3ST1, DRD1, RAMP2, GPR12, WIF1, KIT, SLC9A3, ZACN, AVPR1A, SYPL2, SP9, SV2C, NPHS1, RCN1, GABRA4, GRIN3B, SHISA7, CPXM1, CHRNA3, ECE2, IDUA, CA4, COL27A1, RTN4RL1, SCN5A, RPRM, NOTUM, GDF7, ISM1, ICAM5, SCN4B, RGS20, GPR101, GRM4, HS3ST3B1, LGI3, ADCY5, DLL1, SCNN1G, WNT6, BMP4, PDGFRA, INHBB, HCN2, UTS2R, FGF17, CHRD, DNER, FGF5, B3GNT4
Column: srep37393-s5.xlsx-Glycoprotein-Unnamed_22
Caption: Supplementary Table 6

Paper: PMC5120258 (part 9 of 11)
